Source: Rummagene, which extracts columns of genes from supplementary tables. Genes are given as human symbols even where the study used another organism, and not in the table's order.

Genes (19): ATP7A, ATP7B, CDKN2A, DBT, DLAT, DLD, DLST, FDX1, GCSH, GLS, LIAS, LIPT1, LIPT2, MTF1, NFE2L2, NLRP3, PDHA1, PDHB, SLC31A1
Column: DataSheet_2.xlsx-S1-Table_S1_The_list_of_cuproptosis-related_genes
Caption: Click here for additional data file

Genes (17): ATP7A, ATP7B, CDKN2A, DBT, DLAT, DLD, DLST, FDX1, GLS, LIAS, LIPT1, MTF1, NFE2L2, NLRP3, PDHA1, PDHB, SLC31A1
Column: DataSheet_2.xlsx-S2-Table_S2_Correlation_of_cuproptosis-related_genes_with_OS_in_breast_cancer_patients
Caption: Click here for additional data file

Genes (589): ABRACL, ACADVL, ACKR1, ACLY, ACTR2, ADAR, AEBP1, AGPAT2, AGR2, AGR3, AIP, ALKBH7, ANO1, ANP32E, ANXA6, AP2S1, APLP2, APOE, APP, APRT, AQP1, ARCN1, ARF4, ARF5, ARL6IP1, ASS1, ATAD2, ATP1A1, ATP6V0E1, AURKAIP1, AZIN1, B4GALT1, BAG3, BANF1, BATF, BBLN, BCAM, BGN, BHLHE40, BLVRA, BLVRB, BSG, BTF3, BTG2, C19orf53, C1R, C1orf198, C6orf62, CALB2, CALR, CALU, CAMK2N1, CANX, CAP1, CAPG, CAPN2, CAPNS1, CAPRIN1, CAPZA1, CCDC124, CCDC47, CCDC85B, CCND1, CCT4, CCT5, CCT6A, CCT8, CD151, CD164, CD63, CD81, CDC20, CDC37, CDC50A, CDH1, CDH3, CEBPD, CENPB, CFD, CFL1, CHI3L2, CHMP2A, CHMP4B, CHPF, CIB1, CILP, CIRBP, CITED4, CKS2, CLEC11A, CLIC1, CLIC4, CLTB, CLTC, CMPK1, CNN3, CNPY3, COA3, COL1A1, COL6A1, COL6A2, COMP, COPA, COPB1, COPE, COX4I1, COX5B, COX6B1, COX6C, COX7C, COX8A, CP, CPNE3, CPXM1, CRABP2, CREG1, CRIP2, CSDE1, CSE1L, CST3, CTDSP1, CTNNB1, CTSD, CTTN, CTXN1, CUEDC2, CUTA, CXXC5, DAD1, DCXR, DDAH2, DDOST, DDRGK1, DDX21, DEGS2, DEK, DGCR6L, DHTKD1, DHX9, DNAJA1, DNAJC12, DNAJC3, DPM1, DPM3, DPP7, DRAP1, DSG2, DSP, DUSP1, DUSP23, ECH1, ECHS1, EDF1, EGFL7, EGR1, EHD2, EHF, EI24, EID1, EIF1, EIF2S2, EIF2S3, EIF3A, EIF3G, EIF4G1, EIF4G2, EMILIN1, ENAH, ENO1, EPCAM, ERH, ESRP1, EVL, FABP4, FADS2, FAM50A, FAU, FBP1, FBXO32, FCGRT, FH, FIS1, FKBP10, FKBP8, FLOT1, FLYWCH2, FOS, FOSB, FTH1, FUS, G0S2, GABRP, GADD45B, GADD45G, GADD45GIP1, GAMT, GANAB, GAPDH, GATA3, GBP1, GDI2, GHITM, GLO1, GNAI2, GNB1, GNB2, GOLPH3, GPNMB, GPX1, GPX4, GRN, GSN, GSTM3, GUK1, HCFC1R1, HDGF, HIF1A, HIGD2A, HLA-DPB1, HMG20B, HMGA1, HNRNPF, HNRNPK, HSP90AA1, HSP90AB1, HSP90B1, HSPA5, HSPB1, HSPD1, HTRA1, HTRA3, HUWE1, HYOU1, IARS2, ID3, IER2, IER3, IFI35, IFITM2, IFITM3, IGFBP4, IGFBP7, IGSF8, ILF2, IPO7, IQGAP1, IRX3, ISLR, ISYNA1, ITGB1, ITGB5, JUN, JUNB, JUND, KDELR2, KIF12, KIF5B, KLF2, KPNA2, KRT18, KRT19, KRT23, LAGE3, LAMB2, LAMP2, LAMTOR2, LAMTOR4, LDHA, LFNG, LGALS1, LMAN1, LMAN2, LMNA, LRPPRC, LSM7, LTAP1, LYZ, MAGED2, MAL2, MAPRE1, MCM3, MCM4, METRN, MFAP4, MLPH, MMP11, MMP2, MRC2, MRFAP1, MRFAP1L1, MRPL15, MRPL24, MRPL41, MRPL54, MRPL55, MRPS26, MRPS34, MRPS35, MSN, MT2A, MTCH2, MTDH, MTPN, MVP, MXRA8, MYBL2, MYH9, MYL6, MYL9, MZT2B, NAA38, NAA50, NBL1, NCOA4, NCSTN, NDUFA1, NDUFA3, NDUFA8, NDUFB10, NDUFB11, NDUFB7, NDUFS6, NENF, NFIX, NHERF1, NHERF2, NINJ1, NME3, NME4, NNMT, NOLC1, NPDC1, NPM1, NR2F6, NUCB1, NUCKS1, NUCLEOLIN, NUDC, OAS2, OAT, OAZ1, ODC1, OST4, PABPC1, PADI2, PAFAH1B3, PAPSS1, PARK7, PBXIP1, PCNA, PCOLCE, PDIA4, PDIA6, PEBP1, PERP, PGK1, PGRMC1, PHLDA3, PHPT1, PICALM, PIM3, PKN1, PLS3, PLVAP, PMVK, POLR2J, POLR2L, PPDPF, PPP1CB, PPP4C, PRDX1, PRDX5, PRKCSH, PRKDC, PRNP, PROM1, PRPF8, PRR15, PSAP, PSMD2, PSME1, PTGES3, PTMS, PTPN11, PTPRF, PTTG1IP, PYCARD, PYGB, RAB10, RAB11B, RAB1A, RAD21, RAD23B, RAMP1, RAMP2, RAN, RARA, RARRES2, RBM42, RCC2, RCN3, RDH10, REEP6, RGL2, RHBDD2, RHOB, RHOC, RHOD, RNF181, ROMO1, RPL10A, RPL11, RPL12, RPL14, RPL15, RPL18, RPL24, RPL27, RPL27A, RPL29, RPL3, RPL31, RPL32, RPL34, RPL35, RPL35A, RPL36, RPL36AL, RPL37, RPL37A, RPL38, RPL41, RPL6, RPL8, RPL9, RPLP1, RPLP2, RPN2, RPS11, RPS14, RPS15, RPS16, RPS19, RPS21, RPS24, RPS25, RPS28, RPS3, RPS4X, RPS5, RPS8, RPS9, RRAS, RRM1, RSU1, RTN3, SCAND1, SCD, SDCBP, SDHC, SEC23B, SEC61B, SELENBP1, SERBP1, SERINC1, SERPINF1, SERTAD3, SET, SFRP1, SFRP2, SH3BGRL3, SH3GLB2, SHROOM1, SLC25A1, SLC25A5, SLC2A4RG, SLC34A2, SLC38A1, SLC75A1, SLC7A5, SMARCC1, SMS, SNRNP70, SNRPB, SNRPD2, SOCS3, SPARC, SPARCL1, SPDEF, SPR, SQLE, SRP14, SRP72, SRP9, SRSF5, SSNA1, SSR3, SSR4, ST13, ST14, STARD10, STARD7, STAT1, STAU1, STIP1, STMN1, STRAP, STT3A, STT3B, SULF1, SULF2, SURF4, SUSD3, SYNCRIP, SYPL1, TAP1, TCEAL3, TCEAL4, TFDP1, TFF1, TFF3, TFRC, TGOLN2, THBS1, TIMM13, TIMP1, TM9SF2, TM9SF3, TMC4, TMED10, TMED2, TMEM101, TMEM123, TMEM205, TMEM219, TMEM54, TMSB10, TMSB4X, TNNT1, TOMM20, TOP1, TOP2A, TOP2B, TPM2, TPX2, TRAM1, TRAPPC6A, TRIM28, TRMT112, TRPS1, TSC22D3, TSPAN15, TSPO, TSR3, TSTD1, TUBB, TUBB4B, TYROBP, UAP1, UBA52, UBE2C, UBE2M, UBL5, UBXN1, UQCRQ, USO1, USP1, VAMP5, VAMP8, VDAC1, VEGFB, VIM, VPS28, XRCC5, XRCC6, XRN2, YBX1, YME1L1, YPEL3, YWHAB, YWHAE, YWHAG, YWHAQ, YWHAZ, ZFP36, ZNF146, ZNF358, ZNF385A, ZNF703
Column: DataSheet_2.xlsx-S3-Table_S3_The_list_of_591_DEGs
Caption: Click here for additional data file

Genes (6): MAL2, PGK1, PRDX1, PSME1, RPL14, SURF4
Column: DataSheet_2.xlsx-S7-Table_S7_Six_genes_identified_by_Cox_regression_analysis
Caption: Click here for additional data file

Paper: PMC9437337
